Gene lists read by software from the paper's tables and supplementary files (Rummagene). Names were converted to human gene symbols, whatever the organism studied; row order is not kept.

Genes (23): ANKRD27, ANKRD50, CCDC22, CCZ1, DEPDC5, LAMTOR1, NPRL2, RRAGA, RRAGB, SNX1, SNX2, SNX27, SNX5, SNX6, TBC1D15, TBC1D2, TBC1D5, TFEB, VPS26A, VPS29, VPS35, VPS39, WASHC1
Column: JCB_201812110_TableS1.xlsx-Sheet1-Table_S1_gRNA_RNAi_and_primer_sequences
Caption: Table S1 (Excel)

Paper: PMC6719456
